Paper: PMC12302728
Gene lists read by software from the paper's tables and supplementary files (Rummagene). Names were converted to human gene symbols, whatever the organism studied; row order is not kept.

Column: mmc1.docx-0-Gene_Name
Genes (6): GAPDH, MMP2, MMP9, RAC1, VAV2, VIM

Column: mmc1.docx-1-Antibody
Genes (6): BAX, BCL2, MMP2, MMP9, RAC1, VAV2

Column: mmc2.xlsx-All_Proteins-Gene_Symbol; mmc2.xlsx-Unique_Peptides_2-Gene_Symbol
Genes (268): ACTA1, ACTB, ACTN1, ACTN4, AFG2A, AHCY, AHCYL1, AHNAK, ALB, ALDOA, ALOX12B, ANP32A, ANP32B, ANXA1, ANXA2, ANXA5, ANXA6, APEX1, APMAP, APOB, ATP1A1, ATP5F1A, ATP5F1B, AZGP1, BASP1, C1QBP, CALD1, CALR, CALU, CANX, CAVIN1, CAVIN2, CCT3, CCT4, CCT5, CCT8, CD2AP, CD2BP2, CDC37, CKAP4, CLIC1, CLTC, CNDP2, COLGALT1, CORO1C, CPOX, CRNKL1, CS, CSE1L, CSNK2A1, CTNNB1, CTNND1, CTPS1, CYB5R3, DBN1, DCD, DDX17, DDX39B, DDX3X, DNAJA1, DNAJC3, DNAJC7, DNAJC8, DSG1, DSP, DYNC1I2, EEF1A1, EEF1B2, EEF1D, EEF1G, EEF2, EFCAB12, EFTUD2, EHD1, EIF2S1, EIF3J, EIF3L, EIF4A1, EIF4A3, EIF5, ELP3, ENO1, EPB41L2, ERO1A, EZR, FABP5, FEN1, FKBP4, FLG2, FOXRED1, GANAB, GAPDH, GAPDHS, GBE1, GNB4, GOT2, GRSF1, GSPT1, H2AC20, HBE1, HDAC2, HK1, HMOX2, HNRNPA1, HNRNPA2B1, HNRNPC, HNRNPH1, HNRNPH3, HNRNPK, HNRNPM, HNRNPU, HRNR, HSP90AA1, HSP90AB1, HSP90B1, HSPA1B, HSPA4, HSPA5, HSPA8, HSPA9, HSPD1, HSPH1, IDH1, IDH2, IMPDH2, IPO7, ISY1, JUP, KARS1, KPLCE, KPRP, KRT1, KRT10, KRT14, KRT16, KRT17, KRT2, KRT32, KRT5, KRT6A, KRT6B, KRT74, KRT77, KRT78, KRT81, KRT9, LAMP1, LDHA, LDHB, LETM1, LIMA1, LMNA, LRPAP1, LTF, MAST2, MAT2A, MATR3, MCM2, MCM3, MCUR1, MSN, MT1X, MXRA5, NACA, NAP1L1, NAP1L4, NARS1, NASP, NCBP1, NKIRAS2, NPM1, NUCB1, NUCB2, NUDC, P4HB, PA2G4, PAFAH1B1, PCBP2, PCNA, PDHA1, PDIA3, PDIA4, PDIA6, PGAM4, PHB1, PIP, PKM, PKP1, POMT1, PPM1G, PPME1, PPP1CA, PRKCSH, PSMA1, PSMA3, PSMC4, PSMD1, PSMD2, PSMD6, PSMD7, PTPN1, RACK1, RANBP1, RANGAP1, RBBP7, RCN1, RCN2, RCN3, RIC8A, RIGI, RPL10A, RPL3, RPL5, RPL6, RPL7, RPL8, RPN1, RPS18, RPS3, RPSA, RTN4, S100A14, S100A16, S100A7, S100A8, S100A9, SEPTIN2, SERPINB12, SERPINH1, SET, SHMT2, SLC25A6, SMARCE1, SND1, SP100, SPRR1B, SPRR2D, SRSF1, SSB, STIP1, SYNE1, TARS1, TF, TGM1, TGM3, TMEM125, TNPO1, TNRC6B, TPM3, TPM4, TRAP1, TUBA1B, TUBA1C, TUBB, TUBB4B, TUFM, TXLNA, UBA52, UHRF2, USP17L17, VCP, VIM, WDR1, XRCC6, YWHAE, YWHAQ, YWHAZ, ZNF738

Column: mmc2.xlsx-biological_screening-Gene_Symbol
Genes (106): ACTB, ACTN1, ACTN4, ALB, ALDOA, ANXA1, ANXA2, ANXA5, ANXA6, ATP5F1A, BASP1, CALR, CALU, CANX, CAVIN1, CCT5, CCT8, CORO1C, CS, CSNK2A1, CTNND1, DBN1, DDX39B, DDX3X, DSG1, DSP, EEF1A1, EEF1D, EEF1G, EEF2, EIF3J, EIF4A1, EIF4A3, ENO1, ERO1A, EZR, FKBP4, GANAB, GAPDH, HK1, HNRNPA1, HNRNPC, HNRNPK, HNRNPU, HSP90AA1, HSP90AB1, HSP90B1, HSPA5, HSPA8, HSPA9, HSPD1, HSPH1, JUP, KPRP, KRT1, KRT10, KRT14, KRT16, KRT17, KRT2, KRT5, KRT6A, KRT9, LDHA, LDHB, LMNA, LRPAP1, MATR3, MCM3, MSN, NAP1L1, NASP, NPM1, NUCB1, NUCB2, NUDC, P4HB, PDIA3, PDIA4, PDIA6, PKM, PSMA1, PSMD1, PSMD2, PSMD6, PSMD7, RCN1, RPN1, RTN4, SEPTIN2, SERPINH1, SET, SHMT2, SSB, TARS1, TNPO1, TPM4, TUBA1B, TUBB, TUFM, UBA52, VCP, VIM, XRCC6, YWHAE, YWHAZ

Column: mmc2.xlsx-Target-Gene_Symbol
Genes (6): HSP90AB1, HSP90B1, HSPA5, P4HB, PKM, VIM
